Paper: PMC6984013
Gene lists read by software from the paper's tables and supplementary files (Rummagene). Names were converted to human gene symbols, whatever the organism studied; row order is not kept.

Column: v1.xml-Table_1-Surface_molecule
Genes (11): CD40LG, CD80, CD86, GP6, IL6R, TLR1, TLR2, TLR3, TLR4, TLR5, TLR6
